Gene lists read by software from the paper's tables and supplementary files (Rummagene). Names were converted to human gene symbols, whatever the organism studied; row order is not kept.

Genes (5): DRD4, DRD1, DRD5, DRD2, DRD3
Column: 41398_2023_Article_2708.nxml--Unnamed_0
Caption: or number of receptor binding sites for D1 or other DA receptor subtypes (Table **2**)  Expression of DA receptors in mPFC of naïve S1 and BL6 miceGene expression in mPFC (relative expression)DRD1DRD2DRD3DRD4DRD5Binding sites in IL (nCi/g T.E.)D1RD2RD1R/D2RBinding sites in PL (nCi/g T.E.)

Paper: PMC10774374
